Paper: PMC7330173
Gene lists read by software from the paper's tables and supplementary files (Rummagene). Names were converted to human gene symbols, whatever the organism studied; row order is not kept.

Column: Data_Sheet_1.docx-2-ENSEMBL_Identifiers; Data_Sheet_1.docx-2-Gene
Caption: specific methodology for each analysis performed in this project can be found in the **Supplementary Methods**  Click here for additional data file
Genes (10): ADAM28 COL17A1 CXCL6 CXCL8 GATM IFI27 KHDC4 MYO1B TNS1 XYLB

Column: Data_Sheet_1.docx-3-Gene
Caption: specific methodology for each analysis performed in this project can be found in the **Supplementary Methods**  Click here for additional data file
Genes (7): HLA-DQB1 JPH3 MSH5 PTPRN2 RGS14 TCERG1L URAD
